Gene lists read by software from the paper's tables and supplementary files (Rummagene). Names were converted to human gene symbols, whatever the organism studied; row order is not kept.

Genes (6): TYR CORIN TYRP1 MC1R SLC45A2 ASIP
Column: EVA-15-1028-s001.docx-3-Gene
Caption: of 39 samples was collected from various locations, mainly located in MP (see Table **S1**)  Appendix S1  Click here for additional data file

Paper: PMC9234631
